Source: Rummagene, which extracts columns of genes from supplementary tables. Genes are given as human symbols even where the study used another organism, and not in the table's order.

Genes (142): AP1AR, AP1B1, AP1G1, AP1G2, AP1M1, AP1M2, AP1S1, AP1S2, AP1S3, AP2A1, AP2A2, AP2B1, AP2M1, AP2S1, AP3B1, AP3B2, AP3D1, AP3M1, AP3M2, AP3S1, AP3S2, AP4B1, AP4E1, AP4M1, AP4S1, ARF1, ARHGAP10, ARHGAP32, ARHGAP33, CACNA1A, CACNA1B, CACNA1C, CACNA1D, CACNA1E, CACNA1F, CACNA1G, CACNA1H, CACNA1I, CACNA1S, CAV1, CAV2, CAV3, CDKN2A, CLTA, CLTB, CLTC, COPA, COPB1, COPB2, COPE, COPG1, COPG2, COPZ1, COPZ2, DNM1, DNM2, DNM3, DTNBP1, EHD1, EHD2, EHD3, EHD4, ENG, ESYT2, ESYT3, GBF1, HPS1, HPS3, HPS4, HPS5, HPS6, HSPA8, HUWE1, IQSEC1, ITGA3, LMAN1, LYST, PLIN3, PREB, PTGES2, RAB3A, RACGAP1, RASA1, RGS6, SAR1A, SAR1B, SEC23A, SEC24B, SEC31A, SNAP23, SNAP25, SNAP29, STX10, STX11, STX12, STX16, STX17, STX18, STX19, STX1A, STX1B, STX2, STX3, STX4, STX5, STX6, STX7, STX8, STXBP1, STXBP2, STXBP3, STXBP4, STXBP5, STXBP6, SYNRG, SYT1, SYT10, SYT11, SYT12, SYT13, SYT14, SYT15, SYT16, SYT17, SYT2, SYT3, SYT4, SYT5, SYT6, SYT7, SYT8, SYT9, TBC1D15, VAMP1, VAMP2, VAMP3, VAMP4, VAMP7, VAMP8, VAPB, VPS13B, VPS33B
Column: JVI.00766-20-sd001.xlsx-Sheet1-Unnamed_1
Caption: Supplemental file 1

Paper: PMC7431787
